Paper: PMC10894771
Source: Rummagene, which extracts columns of genes from supplementary tables. Genes are given as human symbols even where the study used another organism, and not in the table's order.

Column: 221_2024_Article_6777.nxml-Table_1-SCI_level
Genes (5): C3, C4A, C5, C6, C7
